Source: Rummagene, which extracts columns of genes from supplementary tables. Genes are given as human symbols even where the study used another organism, and not in the table's order.

Genes (5): KCNJ1, CLCNKA, MAGED2, BSND, SLC12A1
Column: omaf262.nxml-Table_2-Responsible_Gene

Paper: PMC12741425
